Gene lists read by software from the paper's tables and supplementary files (Rummagene). Names were converted to human gene symbols, whatever the organism studied; row order is not kept.

Genes (81): ARL1, ARPC3, ATF3, ATG2A, BATF, CADM1, CBX7, CD160, CD302, CD44, CD63, CFAP45, CHI3L1, CIB2, CLC, CTBP1, CYP27A1, ELAPOR1, ERC1, EXOG, EXOSC4, FNBP4, FOLR3, GGT1, GIT2, GLIPR1, GLUD1, HERC1, HERC5, HNRNPA0, IFI27, IFI44, IFI44L, IFI6, IFIT1, IFIT2, IFIT3, IFITM1, IFNGR2, IL1RN, IRF2, ISG15, ITPR3, KIDINS220, LAMP3, LAPTM4B, LY6E, MCTP1, MX1, OAS1, OAS2, OAS3, OASL, ORAI2, PDE3B, PPCDC, PRF1, RAB29, RABGAP1L, RETREG3, RIGI, RPS21, RSAD2, RTCB, RUNX1, SEPTIN4, SERPING1, SIGLEC1, SMPD1, SP100, SPATS2L, SPI1, STAP1, TAF4, TGIF1, TMEM165, TNFAIP6, TNFSF10, TRMT13, USP18, ZER1
Column: mmc1.docx-0-TaqMan_Gene_Name

Paper: PMC6838360
